Gene lists read by software from the paper's tables and supplementary files (Rummagene). Names were converted to human gene symbols, whatever the organism studied; row order is not kept.

Genes (50): TRAF2, AR, SUMO2, FZR1, NR3C1, RHOA, CREBBP, UBE2N, HIF1A, CERS5, ETS1, UBE2E1, UBE2D3, RELA, AURKA, NOTCH1, BTRC, SQSTM1, FBXW11, SPRTN, STAT3, TP53, BCL2L1, SCP2, CERS4, SMAD3, CDK9, XIAP, UBC, PTK2, NFKB1, TSG101, RARA, EEF1A1, SP1, ITCH, MDM2, NBN, RBX1, CBX5, JUN, KEAP1, CENPA, CUL3, CCNA2, FANCD2, ABL1, CBL, UBE2D1, CHEK2
Column: ijms-22-10793.nxml--p53_Null-P72
Caption: with time after doxorubicin treatment. The selected list of core DEGs is shown in **Table 1**  Selected list of core DEGs. The top 50 genes are displayed in order of number of the first neighbor of a given gene in the interaction network. Common genes between key DEGs were shown; “null-P” represents core DEGs between p53 null and P72 cells. “null-R” represents core DEGs between p53 null and R72 cells. “P-R” represents core DEGs between P72 and R72 cellsSymbolTP53POLR2AU2AF2H2AXSIRT1ACOT8HSPA4DLDACAA2KMT2ASTUB1HSPA8PRMT5HRASCREB1LPCAT1STAT1KMT2DPOLR1AHADHBACAA1SF3A2NCOA1SETD1ATERF1KDM2APCK2KMT2BKMT5CPLOD1LPCAT4SMYD3KRASPLOD2CDC20RIOX1ALDH3A2ADSS2ALDH2PARK7ALDH7A1PIN1KMT5BALDH9A1ALDH1B1SETD5WDR5HSPA1APDHA1APP

Genes (50): CREBBP, H2AX, SQSTM1, VCP, CBX5, SIRT1, TP53, SF3A2, UBE2D2, UBC, SMAD4, KRAS, AR, PML, MDM2, NFKB1, RHOA, PCNA, UBE2D1, CHEK2, E2F2, ETS1, NR3C1, H3C1, ATM, RBX1, TRAF2, HDAC1, SP1, UBE2D3, CUL3, RB1, STAT3, RXRA, HIF1A, TBP, RARA, SMAD3, STUB1, ITCH, JUN, U2AF2, FZR1, MYC, ABL1, CBL, RELA, CDC20, UBE2I, BTRC
Column: ijms-22-10793.nxml--Unnamed_4

Genes (50): ALDH7A1, TP53, HRAS, PLOD2, CREB1, H2AX, STAT1, KMT2A, PARK7, ALDH3A2, HSPA8, PDHA1, SMYD3, TERF1, ALDH2, KMT5B, PLOD1, PIN1, PRMT5, KMT2D, SETD5, RIOX1, ACAA2, ADSS2, HSPA4, LPCAT4, KMT2B, KMT5C, ACAA1, WDR5, CDC20, SIRT1, U2AF2, DLD, POLR1A, APP, HSPA1A, PCK2, STUB1, SETD1A, ALDH1B1, ALDH9A1, SF3A2, ACOT8, HADHB, LPCAT1, KRAS, KDM2A, NCOA1, POLR2A
Column: ijms-22-10793.nxml--Unnamed_8

Paper: PMC8509680
